Paper: PMC10914757
Source: Rummagene, which extracts columns of genes from supplementary tables. Genes are given as human symbols even where the study used another organism, and not in the table's order.

Column: 41598_2024_55105_MOESM1_ESM.docx-2-Table_S2_Clinical_trial_SNPs_with_location_and_associated_trait_1
Genes (8): CSK APOB PCSK9 CYP1A2 TCF7L2 APOC1 FTO AGT
